Paper: PMC11608337
Source: Rummagene, which extracts columns of genes from supplementary tables. Genes are given as human symbols even where the study used another organism, and not in the table's order.

Column: 41467_2024_54889_MOESM1_ESM.pdf-1-Unnamed_0; 41467_2024_54889_MOESM2_ESM.pdf-1-Unnamed_0
Genes (5): UBE2M, IRF2BP2, UBE2V1, UBE2L3, UBE2NL
